Paper: PMC5617483
Gene lists read by software from the paper's tables and supplementary files (Rummagene). Names were converted to human gene symbols, whatever the organism studied; row order is not kept.

Column: oncotarget-08-62029-s002.xlsx-Supplementary_Table_1-Unnamed_4
Caption: identified a total of 498 non-silent mutations and insertions/deletions (indels) (15-252 mutations per sample, **Supplementary Table 1**)
Genes (466): ABCC10, ABCC11, ABCC9, ABTB3, ACAA1, ACBD4, ACRV1, ACTC1, ADAMTS12, ADAMTS2, ADAMTS7, ADCY3, ADD2, ADGRB1, AFDN, AHNAK2, AKAP11, AKAP12, ALCAM, ALDH1L1, ALG1, AMDHD1, AMER2, AMIGO2, AMOT, ANK2, ANKFY1, ANKHD1, ANKRD18B, ANO4, ANO8, ANPEP, ANXA2R, AP5M1, APBA1, ARC, ARHGAP40, ARHGAP8, ARHGEF19, ARMC12, ARMCX4, ASH1L, ASIC2, ASPNAT, ATAD2, ATP2B3, ATP8A2, ATXN1, B3GNT3, B4GALT2, BCAN, BLTP1, BMP6, BOC, BPTF, BRCA2, BRD10, BRPF3, BSN, C14orf180, C1orf174, CA12, CACNA2D4, CACNB1, CAVIN2, CCDC74A, CCNL2, CDC42BPG, CDH1, CENPI, CEP350, CES3, CFAP251, CFAP57, CHRDL2, CHST3, CITED2, CKMT1A, CLCF1, CLINT1, CLK3, CLN8, CLPP, CNBD1, COA8, COL1A1, COL23A1, COL4A6, COL6A2, COL6A5, COL6A6, CR1L, CREBBP, CSE1L, CST5, CUBN, DCHS1, DDHD1, DENR, DERA, DEUP1, DIAPH1, DIPK2B, DLG2, DOCK3, DPP9, DSCAML1, E2F4, EBF3, EDAR, EDEM1, EIF2B4, EIF5B, ERCC4, ESR1, ETS2, EVI5L, EYA2, FAM162A, FAM186A, FBLN2, FBXO9, FEM1B, FGD5, FGL2, FLG, FNDC7, FREM2, FRMPD2, FYB2, GABRA5, GALK1, GATA3, GBX2, GFI1B, GLT6D1, GLUD2, GMCL1, GNB2, GOLGB1, GPATCH3, GPC1, GPR50, GRIA1, GRM3, GTPBP4, H3-5, HACD1, HARS1, HAVCR1, HECTD1, HECTD4, HERC1, HEXA, HLA-A, HLA-B, HLA-C, HLA-DQA1, HLA-DRB5, HMCN1, HNRNPCL1, HORMAD1, HOXA1, HOXD12, HP, HRNR, HSD17B4, HTT, HYAL1, IFT56, IGSF10, IGSF9, IKBKE, IKZF1, IL1RAP, IL20RB, IL36A, INSRR, INTS11, IP6K2, IQCF6, KAZALD1, KCNN3, KDELR1, KDR, KHDC3L, KIF1A, KIF26A, KLF1, KRABD4, KRTAP7-1, KSR1, LAMC2, LATS1, LCE1A, LDHC, LGR5, LILRB3, LIPK, LMCD1, LPAR4, LRBA, LRP3, LRRC66, LRRC8D, LRRC8E, LUM, LZTS3, MAGEA4, MAGEC1, MAP3K19, MARK2, MATN2, MED12, MED23, MMP15, MROH2B, MS4A7, MTOR, MTTP, MUC12, MUL1, MYCN, MYH2, MYLK, MYO1B, MYO5C, N4BP2, NAA15, NALCN, NANS, NBEAL2, NBPF14, NCF2, NCOR2, NDST3, NEUROD4, NOL4L, NOP14, NOP2, NTM, NUP155, NUP58, NVL, NWD2, OPN5, OR10G2, OR13C5, OR1L3, OR52A5, OR56A3, OR8H3, OR8U3, OR9K2, ORC1, OSBPL10, OTOF, OTOP1, OTUD7B, P2RY11, PABPC1, PABPC3, PAK2, PAK3, PALLD, PALM3, PAM, PCBP1, PCDHB11, PCIF1, PCLO, PCOLCE2, PDE4B, PDE7B, PDHA2, PDHB, PDILT, PEX16, PEX6, PGAM2, PGBD1, PHF8, PI4KA, PIGB, PIK3C2B, PIK3CA, PIK3R4, PKD1L1, PKHD1L1, PKN2, PLAAT4, PLK5, PLXDC1, PLXNB2, PMPCA, PNLDC1, POGLUT3, PPP1R11, PPP3R1, PPP4R4, PRB2, PREP, PRG4, PRPF6, PRRC2B, PRUNE1, PRX, PSMD2, PTCD3, PTCHD3, PTDSS1, PTGDR2, PTK7, PUM2, PUSL1, QRFPR, RALGDS, RALY, RAPGEF4, RASGRF1, RASSF1, RB1, RBBP8NL, RBM19, RBM42, REC8, REG3A, RGS20, RGS6, RHEX, RHPN2, RIN1, RIN2, RIPOR2, RNF167, RNF17, RNF26, ROBO2, ROBO3, RPRD2, RPS6KA4, RRP1B, RTF2, RUNDC1, RYR2, SBF2, SBNO1, SCAF8, SDCCAG8, SEC24D, SEMA3D, SERAC1, SETD1B, SETX, SGIP1, SH3RF1, SHANK1, SIGLEC11, SIPA1, SIPA1L1, SLC10A1, SLC14A2, SLC22A11, SLC35A3, SLC44A3, SLC4A10, SLC51A, SLC6A9, SLC9B2, SLFN12L, SLX4, SMYD3, SNX21, SNX31, SPAG17, SPATA13, SPATA31F1, SPOP, SPRYD3, SPTBN5, SPTLC3, SRSF12, STAG3, STARD8, STOX1, SUN1, SUN3, SUPT20HL1, SYNE2, SYNE4, SYNJ1, SYTL2, TAF15, TAS2R30, TAS2R42, TCHH, TDRKH, TEFM, TENM1, TENM3, TEP1, TERF2, TEX9, THBD, TIAL1, TKFC, TLL2, TMEM108, TMEM209, TMEM63A, TMEM63B, TMEM92, TMPRSS13, TNIK, TNRC6B, TNXB, TOB2, TP53, TREML4, TRPS1, TSPYL2, TTLL5, TTN, TUBB2B, UBA5, UBA7, UBR1, USP2, VANGL1, VEGFA, VTI1B, WASHC2C, WDR24, WDR87, WDR90, WIPF1, WIZ, WNK1, WWC1, XCR1, YTHDC1, ZBTB6, ZCCHC4, ZDHHC8, ZKSCAN2, ZMPSTE24, ZNF169, ZNF182, ZNF205, ZNF208, ZNF300, ZNF34, ZNF433, ZNF555, ZNF560, ZNF606, ZNF610, ZNF700, ZNF729, ZNF763, ZNF790, ZNF814, ZNF816, ZNF835, ZNF850, ZSCAN26
